Paper: PMC8720139
Gene lists read by software from the paper's tables and supplementary files (Rummagene). Names were converted to human gene symbols, whatever the organism studied; row order is not kept.

Column: DAD2-13-e12255-s002.xlsx-SupplementalTable1-Supplemental_Table_1_Gene-phenotype_relationships_for_the_familial_dementia_gene_set_MIM_Mendelian_Inheritance_in_Man
Caption: Supporting Information  Click here for additional data file
Genes (35): APOE, APP, ARSA, ATP13A2, CHCHD10, CHMP2B, CSF1R, DNMT1, EIF2B1, EIF2B2, EIF2B3, EIF2B4, EIF2B5, FUS, GALC, GRN, HEXA, ITM2B, LMNB1, MAPT, NOTCH3, NPC1, NPC2, PDGFB, PDGFRB, PRNP, PSEN1, PSEN2, SLC20A2, SLC25A12, TARDBP, TBP, TREM2, TYROBP, VCP
